Gene lists read by software from the paper's tables and supplementary files (Rummagene). Names were converted to human gene symbols, whatever the organism studied; row order is not kept.

Genes (35): ACTN3, ALDH1B1, ARSB, CNN1, CPQ, CTTN, DYNLRB1, DYNLRB2, EDIL3, EFEMP1, GNAI2, GNB1, HSPA5, IGFBP7, ITGAV, LMNB1, LMO7, MYH9, MYL12A, MYL12B, MYL9, NEGR1, NT5E, PALM2AKAP2, PDIA4, PI16, PLOD2, PSMB5, SYNPO2, TAF15, THBS1, TOM1, TPM1, TPM2, YWHAG
Column: 125_2013_2950_MOESM4_ESM.xlsx-downregulated_by_miR-221_46-GENE_NAME
Caption: total protein was harvested. Out of approximately 2,200 detectable proteins, 251 (115 known and 1**3**)  (XLSX 473 kb)

Genes (34): ACOX1, ADH1B, CDC42, CRYAB, ETFA, FABP4, FAS, GSTK1, HADHA, HADHB, HNRNPL, HSPB6, IMMT, MAP1B, MGST1, MYOF, PLEC, PLIN4, PZP, RAB10, RAB14, RAB15, RAB1A, RAB1B, RAB2A, RAB35, RAB8A, RAB8B, RAC2, RAC3, RHOG, RPN1, RTCB, TUFM
Column: 125_2013_2950_MOESM4_ESM.xlsx-upregulated_by_miR-221_69-NAME
Caption: total protein was harvested. Out of approximately 2,200 detectable proteins, 251 (115 known and 1**3**)  (XLSX 473 kb)

Genes (61): A2M, ACAA2, ACADVL, ACOX1, ADH1B, AKR1C1, AKR1C2, AKR1C3, AKR1C4, ARHGDIA, CCT3, CDC42, COL6A1, CRYAB, DES, EIF5, ETFA, FABP4, FASN, GPD1, GSTK1, HADHA, HADHB, HNRNPL, HSD17B4, HSPB6, IMMT, MAP1B, MGST1, MYOF, OGDH, PGD, PLEC, PLIN4, PSMC2, PZP, RAB10, RAB14, RAB15, RAB1A, RAB1B, RAB2A, RAB35, RAB8A, RAB8B, RAC2, RAC3, RHOG, RPL10, RPL12, RPLP0, RPN1, RPS2, RPS6, RTCB, RUVBL1, RUVBL2, S100A10, SELENBP1, SUCLG2, TUFM
Column: 125_2013_2950_MOESM4_ESM.xlsx-upregulated_by_miR-221_69-GENE_NAME
Caption: total protein was harvested. Out of approximately 2,200 detectable proteins, 251 (115 known and 1**3**)  (XLSX 473 kb)

Genes (5): EIF5, GNAI2, RAB1A, THBS1, YWHAG
Column: 125_2013_2950_MOESM4_ESM.xlsx-diff_exp_predicted_miR-221_targ-Symbol
Caption: total protein was harvested. Out of approximately 2,200 detectable proteins, 251 (115 known and 1**3**)  (XLSX 473 kb)

Genes (258): ACACA, ACLY, ACOX1, ADAM15, ADIPOQ, ADIPOR2, ADRB1, AGPAT2, AGRN, AHI1, AHR, AKR1B1, AKT1, ALDH1A1, ANGPT2, APAF1, APC, APOB, APP, ARHGEF25, ARRB1, ATF6, ATF6B, ATP2A1, ATP2B2, BCL2L12, BRD2, CA4, CACNA1C, CD247, CD38, CDK6, CEBPA, CHCHD6, CHRM4, CNGA3, CNGB3, COL10A1, COL7A1, CREB3L2, CTF1, CTH, CYB5R4, CYP19A1, DCN, DGCR8, DLC1, DMD, DOT1L, DROSHA, DST, ECT2, EDN1, EDNRB, EEF2K, EGFR, EHHADH, EPAS1, ERBB2, ERBB3, ERFE, ERN1, ERN2, ERVW-1, ESRRA, F2, FAAH, FARP2, FAS, FASN, FHIT, FOS, FOXA1, FOXA2, FOXO1, G6PC1, GFPT1, GH1, GLI1, GNG7, GPR37, GTF2I, H2AZ1, H6PD, HAO1, HIF1A, HNF1A, HNF1B, HNF4A, HNF4G, HOXA10, HOXB5, HRAS, HSD11B1, HSD17B4, HTT, IDH1, IFNLR1, IGF1, IGF1R, IGF2, IL11, IL13, IL17A, IL3, IL5, INHA, INS, INSR, IQGAP1, IRS1, IRS2, ITGA4, ITGB1, JAK2, JUN, KCNJ11, KDELR1, KDR, KITLG, KLF15, KLF2, KRAS, KRT14, KSR1, L1CAM, LAMA2, LEP, LGALS3, LIPE, LMNB1, LPIN1, LPL, LRRC8C, MAL, MAP2K1, MAP2K7, MAPK1, MAPK14, MED14, MEDAG, MFGE8, MLXIPL, MRTFA, MTOR, MYC, MYCN, MYH10, MYOC, NCK1, NCOA6, NDUFA13, NELFB, NFE2L2, NFYA, NKX2-1, NR0B2, NR1D2, NR1H2, NR1I2, NR2C2, NR4A1, NRIP1, OBP2A, OBP2B, ONECUT1, OSM, PACS2, PARP2, PLIN1, PLN, PPARA, PPARD, PPARG, PPARGC1A, PPARGC1B, PPM1A, PPP1R3A, PPP3CA, PRKAG3, PRL, PRLR, PRMT5, PRMT6, PRR13, PSMB1, PSMD4, PSME3, PTEN, PTGR2, QKI, RACGAP1, RAF1, RAMAC, RARB, RETSAT, RNF139, ROR1, ROR2, RRM2, RTP1, RXRA, RXRB, RXRG, SBDS, SCAP, SCD, SCIN, SCP2, SEL1L, SELENOS, SEMA3A, SERPINF1, SFTPC, SIK1, SLC13A1, SLC37A4, SLIT3, SMAD2, SMAD3, SMAD7, SMARCA4, SMARCB1, SOAT1, SP1, SPTAN1, SPTLC2, SREBF1, SREBF2, SRF, STAT5A, STAT6, STK11, SYVN1, TBC1D10A, TEAD3, TERT, TFAM, TFAP2A, TGFB1, TGFB3, THRB, THRSP, TNF, TP63, TTN, USF1, USF2, VCP, VEGFA, VHL, VSNL1, VTN, WFS1, WNT10B, YY1, ZAP70, ZBED1
Column: 125_2013_2950_MOESM4_ESM.xlsx-predicted_common_regulators-ESM_Table_3_Proteins_upregulated_or_downregulated_in_miR-221_mimic_transfected_cells_compared_with_controls
Caption: total protein was harvested. Out of approximately 2,200 detectable proteins, 251 (115 known and 1**3**)  (XLSX 473 kb)

Paper: PMC3737431
